Paper: PMC7771249
Source: Rummagene, which extracts columns of genes from supplementary tables. Genes are given as human symbols even where the study used another organism, and not in the table's order.

Column: ao0c03512_si_002.xlsx-Sheet1-Unnamed_0
Caption: ao0c03512_si_002.xlsx
Genes (691): ALCAM, OR5L2, IGSF6, CNTN1, TARM1, GPR37, BTNL2, CLMP, TREML4, OR4D6, MRGPRX1, CD40, NECTIN4, HLA-G, VSTM2L, OR12D3, TAS2R39, NPY5R, ROBO3, HLA-DRB4, GALR3, HLA-DRB1, KIR2DL5A, SEMA3D, IL11RA, NRG1, LRFN2, CCR7, CD2, PDGFRA, HAVCR2, GPR83, BTNL9, HTR2B, CD1C, CHRM3, OR5H6, HLA-DOB, IL1RAPL2, TACR3, OR2C3, GPRC5B, PTGER4, CDON, PTK7, SUCNR1, OR4D2, JAM3, FGFR4, OR4D10, CCR3, LRRC24, THY1, CD48, BTN3A3, ROBO4, CCR9, VSTM1, NCR2, PTPRD, OPRM1, CASR, FLT1, MPZL2, CD226, TMIGD1, OR56B1, PTGIR, LILRA3, OR8G1, APLNR, OR6A2, HEPACAM, KIT, LRRN1, OPN3, BTN2A2, CEACAM18, ADORA3, KIR2DL3, MFAP3L, PTH1R, NPHS1, TNFRSF10C, FPR3, OR5J2, OR51B5, CCR6, GPRC5A, OPCML, BTNL8, CD300LG, LTB4R2, CD80, CD27, CEACAM1, NECTIN2, ITGB1, TNFRSF19, FCRL4, TNFRSF8, NPY1R, TAPBP, FGFR2, S1PR5, CSF1R, TAS2R7, VIPR1, OR5B12, IL36R, PTGER2, NPFFR2, OR52I1, ITGAX, IL33R, LILRB5, OR2H1, MRGPRX4, OR2F2, TMIGD2, CD8B, CNTN2, MUSK, NCAM2, KDR, BTN1A1, OPRL1, LRIT3, OR9G1, LPAR3, BTLA, OR4F16, CADM4, CD22, CD244, MAG, MRGPRX3, CEACAM3, TAAR1, CCR1, F2RL3, ISLR2, ICAM3, HAVCR1, HTR1A, OR51E1, SDK1, EDAR, TMEM81, OXGR1, CD79A, LPAR1, TAS2R30, CD79B, OR10A4, AMIGO3, CCKBR, OR13G1, MILR1, ITGA6, LINGO1, NTM, HLA-DPA1, VIPR2, MRGPRE, TACR1, FZD10, F2RL2, IGLON5, SIRPB1, PTGER3, AXL, FCGR1A, GPR150, BTN3A1, LILRA5, CD47, OR51L1, EMB, GPR35, KIR2DL5B, VTCN1, FCRL1, CD84, HLA-DQA1, MADCAM1, F11R, CRHR2, CTLA4, TNFRSF25, NECTIN3, GPR75, VPREB3, CD7, FFAR2, FCGR3B, HTR2A, MR1, NPSR1, SCN1B, FFAR3, EDNRA, EDA2R, OR2M7, IGSF8, ADORA1, HLA-A, TNFRSF10B, HLA-DRA, LINGO2, TYRO3, CD1A, OR14I1, MPZ, BTN3A2, PTPRT, OR14J1, HTR1B, CHRM1, TNFRSF18, PDGFRB, DSCAML1, OR4N2, OR3A2, NPBWR1, DRD5, GPR153, NECTIN1, AVPR1A, FCAR, SCN2B, HTR4, HRH2, CEACAM5, TAAR5, LRIT2, HLA-F, TAPBPL, OR1A2, ITGB4, LRIG1, GPR27, NEGR1, OR9Q1, ISLR, PVR, FLT4, HLA-DOA, FCER1A, TNFRSF9, ICOSLG, TNFRSF14, BDKRB2, IL1R2, DRD2, HCRTR2, NPY2R, RXFP2, HTR5A, IL18RAP, FAS, CHRM4, PROKR2, TEK, GPR4, TRHR, HTR1E, OR8A1, CD200R1, GPR87, ROR2, GPR152, DRD3, SCN3B, CCRL2, CD276, CADM2, FGFRL1, BTNL3, TNFRSF11A, PILRB, TAS2R41, LRRN3, LPAR4, ACE2, CXCR4, OR52K2, ICAM1, HLA-DRB5, CEACAM16, P2RY6, OXTR, SLAMF7, LEPR, OR5K2, MAS1, OR2A4, CNR2, GPR63, CCR2, LSR, OPN1SW, ITGA10, ITGAE, IL1RAP, OR7C1, ADRA1D, HTR1F, LILRB3, PILRA, GPR45, OR4N4, FGFR3, XCR1, FZD4, SEMA4C, KIR3DL3, MCAM, CNTN3, TAAR2, TIMD4, PDCD1LG2, LRRC4C, GPR160, FZD9, TMEM25, LGR4, KIR2DL2, FFAR1, PTAFR, ADRA1B, HRH1, CCR5, SSTR4, CD200, OR5AP2, GPR149, OR8I2, PTPRK, PRTG, OR5P3, IGDCC4, FCRL6, TNFRSF4, NPBWR2, OR2AE1, OR7E24, GRM2, FGFR1, ADRB3, HHLA2, SIRPG, PTPRF, JAM2, CNTFR, OR52B2, OR2B3, HTR6, GIPR, TNFRSF10A, IL6R, OR6C2, VN1R2, GPR6, HLA-DQA2, LRFN3, CNTN4, SIGLEC12, CRTAM, LRFN4, CD300LF, OR4F15, OR2C1, TNFRSF13C, FCGR2A, LAIR1, ICAM2, OR1N1, GPR26, GALR2, KIR2DS2, FCGR3A, TIE1, GPR162, OR1L3, OR10S1, CEACAM4, ICAM5, CXCR3, FZD1, LRRC4B, LRIT1, FZD8, ACKR1, CXCR6, CALCR, MXRA8, RXFP1, GPR151, GPR139, VSTM2A, LY6G6F, TSHR, NPFFR1, TAS1R3, OR52N4, GP6, OR2T35, GPRC5D, OR2T2, CALCRL, MC4R, CNTN5, ITGB3, KIR2DS4, ITGAV, OR2T10, LILRB2, IGSF3, TREM1, TNFRSF1A, BSG, ROR1, OR5F1, DPP4, GPRC6A, FCGR2B, IGSF1, TREM2, KIR3DL2, RELT, SIGLEC15, CADM1, CX3CR1, OR10W1, TNFRSF10D, GRM4, OR10G8, OR4Q3, CD101, LPAR5, JAML, CD1D, SIGLEC11, ITGA8, GNRHR, HLA-DMA, TAS2R1, GPR107, ITGA2B, ITGA2, MRGPRX2, MDGA1, DRD4, P2RY2, SIGLEC7, NTRK1, MRGPRD, MPZL3, ADRA2C, OR2G6, FCRL3, CRHR1, ITGB5, TAS2R31, ITGA3, GABBR1, ADRA2A, MOG, ADORA2B, CD28, OR6B1, OXER1, OR51G2, KIR2DS3, OR5M11, CCKAR, MTNR1A, CD83, NTRK2, GPR17, TNFRSF12A, TREML2, GPR173, TAS2R19, SMO, OR10A5, MLNR, OR52W1, GPBAR1, TNFRSF13B, HLA-DMB, OR6C65, LHCGR, PTGFRN, OR51V1, S1PR1, ITGAM, CD200R1L, HLA-DQB1, CD1E, LILRB4, OR6M1, P2RY13, TNFRSF21, AVPR2, NCR3LG1, FCAMR, PTGFR, CD86, AMIGO1, LSAMP, BTN2A1, CYSLTR2, OR8G5, LY9, VCAM1, OPN1MW, CEACAM8, VSIG2, OR13J1, SIGLEC1, HLA-E, OPN4, CXCR2, L1CAM, GPR85, ITGA11, SCN4B, GPR18, LILRA6, OSCAR, OR8D4, OR2L13, AGER, OR56B4, SIRPB2, OR5P2, FPR2, ERMAP, NPTN, TAS1R2, TAS1R1, TNFRSF6B, OR5I1, TNFRSF1B, SIGIRR, MICA, MMP23B, VSIR, LINGO4, SEMA7A, FZD5, SLAMF8, GABBR2, GPR37L1, CADM3, OR52L1, SLAMF9, PECAM1, OPRK1, CXCR1, ITGAL, SIGLEC6, KIR3DS1, TAS2R4, DRD1, OR5M8, OR10K1, OR13C3, GPR84, LTB4R, HLA-DPB1, LTBR, SIRPA, SIGLEC9, CD1B, IL1R1, KISS1R, CD33, GLP2R, PTGDR, CD8A, IL18R1, LAG3, ADORA2A, GPR119, GHRHR, ESAM, OR1J1, GPR142, HFE, CEACAM21, OR1E2, OR7C2, NCR1, OR13C5, DCC, GPA33, GPR183, OR8D1, OR2M4, MC1R, VSTM5, MPZL1, CD160, OR2D3, NFASC, PSG5, GPR65, HEPACAM2, ICAM4, SSTR2, MC2R, HLA-B, OR10H1, MICB, KIR2DL4, NCR3, VSIG8, CCDC141, OPN5, ITGA4, VSIG4, CD300LB, KIR2DL1, CD300A, CEACAM7, LRRC4, CD300C, GPR55, PTH2R, CD300E, BOC, FZD7, IL1RAPL1, P2RY14, MCHR1, OR2A12, GPR31, ACKR3, KIR2DS1, SLAMF6, LILRA4, MRGPRF, OR5M3, HLA-DQB2, TPRA1, CXCR5, NTRK3, GCGR, GPR158, PDCD1, CXADR, OR5D16, SIGLEC5, OPRD1, TAS2R40, FCGRT, HRH4, OR10H2, MERTK, OR1M1, SLAMF1, LPAR2, SEMA4D, SIGLEC10, OR5C1, ITGA5, HLA-C, CD96, PTPRM, ITGA9, LILRB1, TREML1, P2RY11, MC5R, NCAM1, GPR146, CD19, CNR1, EDNRB, TAS2R8, OR4C45, ACKR2, GPR161, RGR, FCRLA, GPRC5C, C3AR1, GPR15
